Gene lists read by software from the paper's tables and supplementary files (Rummagene). Names were converted to human gene symbols, whatever the organism studied; row order is not kept.

Genes (1951): AAAS, AAR2, AARS1, AARS2, AARSD1, AASS, ABCE1, ABCF1, ABHD12, ABI1, ABL1, ABL2, ABRACL, ACAA1, ACAA2, ACADSB, ACAT1, ACAT2, ACBD3, ACIN1, ACLY, ACO2, ACOT2, ACOX1, ACSL3, ACSL4, ACTB, ACTG1, ACTMAP, ACTN1, ACTN4, ACTR10, ACTR1A, ACTR2, ACTR3, ACTR5, ACTR6, ADAR, ADD1, ADD3, ADISSP, ADK, ADPGK, ADSS2, AFDN, AFG2A, AFG3L2, AGAP1, AGGF1, AGO2, AGPS, AHCTF1, AHCYL1, AHNAK, AHSG, AIFM1, AIMP2, AK2, AKAP1, AKAP11, AKAP12, AKAP13, AKAP17A, AKAP8, AKAP9, AKR1A1, AKR1B1, AKT1S1, AKT2, ALAS1, ALDH16A1, ALDH18A1, ALDH1B1, ALDH2, ALDH5A1, ALDH6A1, ALDH7A1, ALDOA, ALG13, ALKBH4, ALKBH5, AMMECR1L, AMOT, AMPD2, ANAPC15, ANAPC16, ANAPC5, ANAPC7, ANK3, ANKFY1, ANKHD1, ANKLE2, ANKRD17, ANKRD52, ANLN, ANP32A, ANP32E, ANXA11, ANXA2, ANXA7, AP2A1, AP2A2, AP2B1, AP3D1, APBB1, APC, APEH, APEX1, API5, APIP, APRT, APTX, ARAF, ARF1, ARF4, ARF6, ARFGAP1, ARFGEF2, ARHGAP17, ARHGDIA, ARHGEF1, ARHGEF12, ARHGEF18, ARHGEF2, ARHGEF6, ARID1A, ARID2, ARL2BP, ARL3, ARMC10, ARMC6, ARPC1A, ARPC4, ARV1, ASCC3, ASNS, ASPM, ASPSCR1, ASRGL1, ASS1, ATAD1, ATAD3B, ATF2, ATF7, ATG16L1, ATG7, ATOX1, ATP1A1, ATP2A2, ATP2C1, ATP5F1A, ATP5F1C, ATP5PD, ATP5PO, ATP6V0A2, ATP6V1A, ATP6V1B2, ATP6V1G1, ATXN10, ATXN2, ATXN2L, ATXN7L3B, AURKA, AURKB, BABAM1, BAG2, BAG3, BAG5, BAZ1A, BAZ1B, BAZ2A, BBX, BCAS2, BCAT2, BCKDHA, BCKDHB, BCL11A, BCLAF1, BCOR, BCORL1, BCR, BDH1, BICD2, BIRC6, BLM, BLMH, BLOC1S1, BLOC1S2, BOD1L1, BOP1, BORCS6, BPNT1, BPTF, BRAF, BRAT1, BRD7, BRD8, BSDC1, BTAF1, BTF3, BUB1, BUB1B, BUB3, BZW1, C18orf21, C19orf47, C1QBP, C2CD5, C3orf38, C5orf22, C5orf24, C8orf33, C9orf78, CA2, CA8, CACUL1, CAD, CALR, CAMK1, CAMLG, CAMSAP1, CAND1, CANX, CAP1, CAPN2, CAPNS1, CAPZA2, CAPZB, CARM1, CARS1, CASP7, CAST, CBL, CBR1, CBX1, CBX2, CBX5, CBX8, CC2D1A, CCAR1, CCAR2, CCDC138, CCDC50, CCDC88C, CCDC9, CCDC97, CCNH, CCT2, CCT3, CCT4, CCT5, CCT6A, CCT7, CCT8, CD2AP, CD2BP2, CDAN1, CDC123, CDC16, CDC20, CDC25C, CDC34, CDC37, CDC40, CDC42EP4, CDC50A, CDC5L, CDK11B, CDK12, CDK19, CDK5, CDK5RAP2, CDK5RAP3, CDK8, CDKAL1, CDKN2A, CDKN2AIP, CEBPZ, CELF1, CELF2, CENPC, CENPH, CENPI, CEP131, CEP135, CEP164, CEP170, CEP350, CEP41, CEP55, CEP78, CEP97, CEPT1, CFL1, CHAF1A, CHD4, CHD7, CHD8, CHEK2, CHERP, CHLSN, CHMP5, CHORDC1, CHRAC1, CHTF18, CHUK, CIAO1, CIAO2B, CIAO3, CIAPIN1, CIP2A, CISD2, CIZ1, CKAP4, CKAP5, CKB, CKMT1A, CLEC16A, CLIC1, CLNS1A, CLP1, CLPB, CLTB, CLTC, CLUH, CMBL, CMTM7, CNBP, CNN2, CNN3, CNOT1, CNOT10, CNOT12, CNOT3, CNP, COG1, COG5, COIL, COMT, COPA, COPB1, COPB2, COPG1, COPG2, COPS4, COPS6, COPS7A, CPNE1, CPNE3, CPOX, CPPED1, CPSF2, CPSF3, CPSF6, CPVL, CRBN, CRKL, CRTC2, CS, CSDE1, CSE1L, CSK, CSNK2A2, CSNK2B, CSRP1, CSRP2, CSTB, CSTF2, CSTF2T, CSTF3, CTBP1, CTBP2, CTCF, CTNNA1, CTNND1, CTPS1, CTSB, CTSZ, CTTN, CUTA, CUX1, CWC27, CWF19L1, CYC1, CYFIP1, CYRIB, DARS1, DAXX, DCAF5, DCAF7, DCBLD2, DCK, DCTN1, DCTN2, DCTN3, DCTN4, DCTPP1, DCXR, DDI2, DDTL, DDX1, DDX17, DDX20, DDX21, DDX24, DDX27, DDX39A, DDX39B, DDX3X, DDX41, DDX42, DDX46, DDX5, DDX50, DDX51, DDX52, DDX54, DDX56, DENND4A, DENND4C, DENR, DESI1, DHRS4, DHX16, DHX30, DHX36, DHX9, DIAPH1, DIAPH2, DICER1, DIDO1, DIS3, DLAT, DLD, DLG3, DLGAP5, DLST, DNAAF5, DNAJA1, DNAJB11, DNAJC11, DNAJC2, DNAJC7, DNM1L, DNM2, DNMT1, DNMT3A, DOCK4, DOCK7, DPF2, DPYSL2, DPYSL3, DRG1, DSG2, DSN1, DSP, DST, DSTN, DTNA, DUS1L, DUS2, DUS3L, DUSP11, DUSP12, DVL2, DYNC1H1, DYNC1LI2, DYNC2I2, DYNLL1, ECHS1, ECI1, ECI2, EDC3, EDC4, EDRF1, EEF1A1, EEF1B2, EEF1G, EEF2, EEFSEC, EFHD2, EFL1, EFTUD2, EGLN1, EHBP1, EHD1, EHD3, EHMT1, EHMT2, EIF1AD, EIF2B3, EIF2B4, EIF2B5, EIF2D, EIF2S1, EIF2S2, EIF2S3, EIF3A, EIF3B, EIF3CL, EIF3D, EIF3G, EIF3H, EIF3I, EIF3L, EIF4A1, EIF4EBP1, EIF4EBP2, EIF4G1, EIF4G3, EIF4H, EIF5, EIF5A, EIF5B, ELAC2, ELAVL1, ELOB, ELOC, ELP2, EMC10, EML4, ENGASE, ENO1, ENTR1, EP400, EPB41L5, EPRS1, EPS15L1, ERAL1, ERC1, ERCC6, ERCC6L, ERH, ERMP1, ERO1A, ERP29, ESD, ESS2, ESYT1, ESYT2, ETFB, ETFDH, EWSR1, EXOC2, EXOC5, EXOC6, EXOSC1, EXOSC10, EXOSC6, EXOSC7, EZR, F8A1, FABP5, FAF2, FAM120A, FANCA, FANCI, FARSB, FASN, FASTKD1, FASTKD4, FBL, FDFT1, FECH, FH, FHL1, FHOD1, FIP1L1, FKBP3, FKBP8, FLII, FLNA, FLNB, FLNC, FN3K, FNBP1L, FNBP4, FOXC1, FOXK1, FSCN1, FTO, FTSJ1, FTSJ3, FUBP1, FUS, FYCO1, G3BP1, G6PC3, G6PD, GAK, GALK1, GAMT, GANAB, GAPDH, GAPVD1, GART, GATAD2B, GATB, GATD1, GBF1, GCDH, GCLM, GCN1, GDI1, GDI2, GEMIN2, GEMIN4, GEMIN6, GEMIN7, GFPT1, GFPT2, GFUS, GGCT, GIGYF2, GINS3, GIT1, GLDC, GLO1, GLOD4, GLRX3, GLRX5, GLS, GLUD1, GLUL, GLYR1, GMIP, GMPPA, GMPPB, GMPR2, GMPS, GNAI2, GNB1, GNB1L, GNB2, GNL1, GNL2, GNL3, GNL3L, GNPAT, GOLGA2, GOLGA3, GOLGB1, GON7, GOPC, GOT1, GPATCH1, GPHN, GPKOW, GPS1, GPSM1, GPX1, GRB2, GRIPAP1, GRPEL1, GRWD1, GSK3A, GSK3B, GSPT1, GSPT2, GSR, GSTCD, GSTM3, GSTO1, GSTZ1, GTF2B, GTF2E2, GTF2F1, GTF2F2, GTF2I, GTF3C1, GTF3C4, GTPBP1, GTPBP4, GUSB, GYS1, H3-3A, H3C1, H3C15, HADHA, HADHB, HARS1, HAT1, HAUS3, HAUS5, HAUS7, HCCS, HCFC1, HDGF, HDGFL2, HDHD3, HDLBP, HEATR6, HECTD1, HELLS, HERC4, HERC5, HEXIM1, HGH1, HIGD2A, HINT1, HJURP, HK1, HK2, HLA-A, HLTF, HMBS, HMG20B, HMGB1, HMGB3, HMGCS1, HMMR, HMOX2, HNRNPA0, HNRNPA1, HNRNPA3, HNRNPAB, HNRNPD, HNRNPDL, HNRNPF, HNRNPH1, HNRNPK, HNRNPL, HNRNPLL, HNRNPM, HNRNPR, HNRNPU, HNRNPUL1, HNRNPUL2, HOXA10, HOXA13, HOXD11, HPCAL1, HPRT1, HS1BP3, HSD17B10, HSD17B4, HSDL2, HSP90AA1, HSP90AB1, HSP90B1, HSPA1A, HSPA4, HSPA4L, HSPA8, HSPA9, HSPD1, HSPH1, HUWE1, HYCC1, IAH1, IARS1, IARS2, IBA57, IDE, IDH2, IDH3A, IDH3G, IFIT5, IGF2R, IK, IKBKG, ILF2, ILF3, ILK, ILKAP, IMMT, IMP3, IMPDH2, INA, INCENP, INF2, INO80, INPP5K, INPPL1, INTS1, INTS10, IPO4, IPO5, IPO7, IQGAP1, IQSEC1, IRAK1, IRF2BP1, IRF2BP2, IRF2BPL, IRGQ, IRS4, ISCU, ISYNA1, ITPA, IVNS1ABP, JPT2, JUN, JUP, KARS1, KCTD12, KDM1A, KDM3B, KDM4B, KDM5C, KDM6A, KHDRBS1, KHSRP, KIF11, KIF15, KIF1B, KIF1C, KIF20A, KIF22, KIF23, KIF2A, KIF2C, KIF4A, KIF5B, KIFBP, KIFC1, KLC1, KLHDC4, KMT2A, KMT2B, KMT2D, KNOP1, KPNA2, KPNA6, KYAT3, L3HYPDH, LAMC1, LANCL2, LAP3, LARP1, LARP4, LARP4B, LARP7, LARS1, LAS1L, LDHA, LDHB, LEMD3, LETM1, LGALS1, LIMD1, LIMS1, LIN28B, LLGL1, LMF2, LMNB1, LMNB2, LOC102724594, LPP, LRBA, LRCH2, LRPPRC, LRRC1, LRRC41, LRRC47, LRRC59, LRRFIP1, LRWD1, LSM11, LSM14A, LSM14B, LSM4, LSM7, LTA4H, LUC7L3, LUZP1, LYAR, LYPLA2, LYRM7, LYSMD1, LZTS2, MACF1, MACO1, MACROD1, MACROH2A1, MAFB, MAGED2, MAP1B, MAP1S, MAP2K2, MAP2K3, MAP2K4, MAP2K6, MAP2K7, MAP3K5, MAP3K7, MAP4, MAP4K4, MAP7, MAP7D1, MAP9, MAPRE1, MARS2, MAT2A, MATR3, MBD3, MBIP, MBOAT2, MCCC2, MCM2, MCM3, MCM3AP, MCM4, MCM5, MCM6, MCM7, MCMBP, MDH1, MDH2, MDN1, ME1, ME2, MED1, MED12, MED14, MED15, MED23, MED24, MED4, MED9, MEPCE, MESD, METAP2, METTL16, METTL3, MFF, MGA, MGARP, MGME1, MICALL1, MICOS13, MICU2, MIDEAS, MIEN1, MIF4GD, MINPP1, MKI67, MKLN1, MLH1, MMAB, MMS19, MOB4, MORF4L2, MPG, MPI, MPP1, MPRIP, MPZL1, MRE11, MRI1, MRM3, MRPL10, MRPL12, MRPL14, MRPL21, MRPL27, MRPL37, MRPL39, MRPL54, MRPS11, MRPS12, MRPS17, MRPS18C, MRPS22, MRPS25, MRPS27, MRPS5, MRPS6, MRPS7, MRRF, MSANTD2, MSH2, MSH3, MSH6, MSL1, MSN, MTA1, MTA2, MTAP, MTCH1, MTCH2, MTCL2, MTFR1, MTHFD1, MTHFD1L, MTHFD2, MTMR1, MTMR12, MVB12A, MVK, MYBBP1A, MYH10, MYH9, MYL12B, MYO18A, MYO1C, MYO6, NAA15, NAA25, NAA30, NAA35, NACC1, NAMPT, NARS1, NASP, NAXE, NBN, NCAPD2, NCAPD3, NCAPG, NCAPH, NCK1, NCKAP1, NCOR1, NDC1, NDC80, NDFIP1, NDRG3, NDUFAB1, NDUFS1, NDUFS6, NDUFV1, NDUFV2, NECTIN2, NEK9, NES, NFKB1, NFKB2, NFKBIL1, NFU1, NFX1, NHERF2, NHLRC2, NHP2, NHSL3, NIBAN2, NIFK, NIPBL, NIPSNAP1, NISCH, NKAP, NKRF, NKX2-5, NMD3, NME1, NME3, NMT2, NOB1, NOC3L, NOCT, NOL11, NOL9, NOM1, NONO, NOP56, NOP58, NOSIP, NOTCH2, NPEPPS, NPM1, NPM3, NR2C2AP, NR3C1, NRBF2, NRDE2, NSD2, NSDHL, NSF, NSMCE3, NSRP1, NSUN2, NSUN5, NT5C3B, NT5DC1, NTMT1, NTPCR, NUBP1, NUBP2, NUDC, NUDCD1, NUDCD2, NUDT4, NUDT9, NUFIP2, NUMA1, NUMB, NUP107, NUP153, NUP155, NUP188, NUP205, NUP210, NUP214, NUP35, NUP50, NUP54, NUP58, NUP62, NUP85, NUP88, NUP93, NUP98, NVL, OAT, OCIAD1, OFD1, OGDH, OGFR, OGT, OLA1, OPA1, OPTN, ORC3, ORC4, ORC5, OSBPL11, OSBPL8, OSBPL9, OTUB1, OTUD3, OTULIN, OTULINL, OXR1, P4HA2, PA2G4, PABPC1, PABPC4, PACSIN3, PAF1, PAFAH1B2, PAICS, PAIP1, PAK3, PAK4, PALM2AKAP2, PALS1, PAPSS1, PARD3, PARG, PARK7, PARN, PARP1, PAXIP1, PAXX, PBK, PBRM1, PCBP1, PCBP2, PCK2, PCM1, PCNA, PDCD11, PDCD2, PDCD2L, PDCD4, PDCD6IP, PDE12, PDF, PDHA1, PDHX, PDIA4, PDIA6, PDK3, PDLIM1, PDLIM5, PDS5A, PDS5B, PDSS2, PDXDC1, PEAK1, PEBP1, PEF1, PEG10, PEPD, PES1, PEX5, PFAS, PFKL, PFKM, PFKP, PFN1, PGAM1, PGD, PGK1, PGLS, PGM3, PGP, PGRMC1, PHAF1, PHB1, PHC2, PHF3, PHF5A, PHF6, PHGDH, PHIP, PHKA1, PHKB, PI4KA, PICALM, PIK3R4, PIN1, PIP4K2B, PIP5K1A, PISD, PITRM1, PKM, PKN1, PKN2, PLA2G4A, PLD6, PLEC, PLEKHA7, PLIN3, PLK1, PLRG1, PLS3, PMF1, PML, PMPCB, PNO1, PNP, PNPLA6, PODXL, PODXL2, POLA1, POLD1, POLD2, POLE, POLR1A, POLR1D, POLR1E, POLR1F, POLR1G, POLR2B, POLR2F, POLR2I, POLR3A, POLR3E, POLRMT, POM121, PON2, POP1, POP7, POTEE, PPA1, PPAT, PPFIA3, PPFIBP1, PPHLN1, PPIA, PPIG, PPIL4, PPM1G, PPME1, PPOX, PPP1R3D, PPP2R1A, PPP2R2D, PPP2R5C, PPP4C, PPP4R1, PPP5C, PPP6C, PPP6R1, PPP6R3, PQBP1, PRC1, PRDX1, PRDX2, PRDX3, PRDX4, PRDX5, PRDX6, PREB, PREP, PRIM1, PRIM2, PRKAA2, PRKAR1A, PRKCD, PRKD2, PRKDC, PRKG1, PRKRA, PRMT1, PRMT5, PRPF19, PRPF3, PRPF38B, PRPF40A, PRPF6, PRPS1, PRPSAP2, PRRC2A, PRRC2B, PRRC2C, PSAT1, PSIP1, PSMA1, PSMA4, PSMB5, PSMC1, PSMC2, PSMC3, PSMC5, PSMD1, PSMD10, PSMD12, PSMD13, PSMD14, PSMD2, PSMD4, PSMD7, PSMD9, PSME1, PSME2, PSME3, PSMF1, PSPC1, PTBP1, PTBP3, PTCD3, PTGES3, PTK7, PTPN11, PTPRK, PTRHD1, PUM1, PURA, PWP2, PYCR1, PYCR2, PYGB, PYGL, PYURF, QKI, QRICH1, QRSL1, QSER1, QTRT2, R3HDM2, RAB11FIP1, RAB11FIP5, RAB14, RAB18, RAB2B, RAB3GAP1, RAB3GAP2, RABEPK, RABGAP1, RABGEF1, RAC1, RACK1, RAD21, RAD50, RAD51AP1, RAD54L2, RADX, RAF1, RAI1, RAI14, RALGAPA1, RAN, RANBP1, RANBP10, RANBP2, RANBP3, RANBP9, RANGAP1, RAP1GDS1, RAPGEF1, RAPGEF6, RARS1, RARS2, RASA2, RAVER2, RBBP7, RBM12, RBM14, RBM15B, RBM17, RBM22, RBM25, RBM26, RBM27, RBM33, RBM39, RBM5, RBM8A, RBMXL1, RBPJ, RCC1, RCC2, RDH14, RECQL4, RECQL5, REEP5, RELA, RELCH, REXO4, RFC1, RFC2, RFC3, RFC4, RHOC, RHOG, RHOT2, RIF1, RIMOC1, RING1, RIOK2, RIOX1, RIPK2, RLIG1, RNASEH2B, RNASEH2C, RNF114, RNF146, RNF181, RNF2, RNF20, RNF31, RNF7, RNH1, RNPEP, RO60, ROCK1, ROCK2, RPA3, RPAIN, RPAP1, RPL10, RPL10A, RPL11, RPL12, RPL13A, RPL14, RPL17, RPL18, RPL18A, RPL22, RPL23, RPL24, RPL27A, RPL28, RPL3, RPL30, RPL32, RPL34, RPL36, RPL4, RPL5, RPL7, RPL7A, RPL8, RPL9, RPLP0, RPLP1, RPN1, RPRD1A, RPRD1B, RPRD2, RPS11, RPS12, RPS14, RPS17, RPS2, RPS21, RPS23, RPS25, RPS27A, RPS28, RPS3, RPS3A, RPS4X, RPS5, RPS6, RPS6KA3, RPS6KA5, RPS6KB2, RPS8, RPUSD3, RRBP1, RRM1, RRN3, RRP1B, RRP7A, RRP8, RRS1, RSBN1L, RSF1, RSL1D1, RSRC2, RTCA, RTCB, RTF1, RTN3, RTRAF, RUFY1, RUVBL1, SACS, SAE1, SAFB, SAMHD1, SAMM50, SAP30BP, SAPCD2, SARAF, SARS2, SART3, SASS6, SBF1, SCAF1, SCAF4, SCFD1, SCML2, SCP2, SCRN3, SCYL1, SDE2, SDHA, SDHAF3, SEC13, SEC22A, SEC23IP, SEC24B, SEC24D, SEC31A, SEC61A1, SEC63, SECISBP2, SELENOO, SENP3, SENP6, SERBP1, SETD1A, SETD2, SETDB1, SETX, SF1, SF3A3, SF3B1, SF3B5, SF3B6, SFPQ, SFXN1, SFXN4, SGTA, SH3BP1, SH3GL1, SH3RF3, SHB, SHMT1, SHMT2, SHOC2, SHPRH, SHTN1, SIRT1, SKIC3, SLAIN1, SLBP, SLC12A9, SLC25A13, SLC25A4, SLC25A5, SLC30A1, SLC3A2, SLC4A1AP, SLC5A6, SLC7A1, SLC7A6OS, SLFN11, SLIRP, SLK, SMAP2, SMARCA4, SMARCAD1, SMARCB1, SMARCC1, SMARCD1, SMARCE1, SMC1A, SMC2, SMC3, SMC4, SMC5, SMCHD1, SMG1, SMNDC1, SMPD4, SMS, SMURF2, SNAP23, SNAP47, SND1, SNRNP200, SNRNP70, SNRPC, SNRPD2, SNRPD3, SNRPF, SNTB2, SNU13, SNX12, SNX2, SNX27, SNX3, SNX6, SNX9, SOAT1, SON, SORD, SOWAHC, SP1, SPAG5, SPAG7, SPAG9, SPART, SPAST, SPATS2L, SPCS2, SPECC1L, SPTAN1, SPTBN1, SPTBN2, SPTY2D1, SQSTM1, SRCAP, SRGAP2, SRP19, SRP54, SRP68, SRP72, SRP9, SRPK1, SRPRA, SRRM2, SRSF1, SRSF3, SRSF4, SRSF6, SRSF9, SS18, SSB, SSRP1, STAG2, STAMBP, STIM1, STIM2, STIP1, STK10, STK24, STK26, STK3, STK38, STK39, STOML2, STRAP, STRBP, STRIP1, STRN, STRN4, STUB1, STX12, STX4, STX8, STXBP3, SUGP2, SUGT1, SUN1, SUPT16H, SUPT20H, SUPT5H, SUPT6H, SURF2, SURF4, SURF6, SUZ12, SVBP, SVIL, SYMPK, SYNCRIP, SYNE2, SYNRG, TACC3, TACO1, TAF1, TAF15, TAF4, TAF6, TAF7L, TAGLN2, TALDO1, TANC1, TARDBP, TARS1, TASOR, TBC1D10B, TBC1D13, TBC1D15, TBC1D22A, TBC1D24, TBC1D4, TBC1D5, TBC1D9B, TBCC, TBCD, TBCE, TBL2, TBL3, TCERG1, TCF25, TCOF1, TCP1, TECR, TELO2, TES, THADA, THOC2, THOC3, THOC6, THOC7, THOP1, THUMPD3, TIGAR, TIMCC, TIPRL, TJP1, TJP2, TK1, TKT, TLN1, TMCO6, TMEM192, TMEM209, TMEM214, TMOD3, TMPO, TNC, TNPO1, TNPO3, TNRC6A, TOE1, TOMM34, TOMM40, TOMM70, TONSL, TOP1, TOP2A, TOP2B, TOPBP1, TOR1AIP2, TP53, TP53BP1, TPI1, TPM4, TPP2, TPR, TPT1, TPX2, TRA2A, TRA2B, TRAF2, TRAFD1, TRAP1, TRAPPC13, TRAPPC4, TRIM25, TRIM28, TRIM33, TRIO, TRIP11, TRIP12, TRIP13, TRMT1, TRMT10C, TRMT112, TRMT1L, TRMT2A, TRUB1, TSC1, TSNAX, TSPO, TSR1, TSR2, TTC4, TTF1, TTL, TTLL12, TUBA1A, TUBA1B, TUBA1C, TUBB, TUBB2A, TUBB4A, TUBB6, TUBG1, TWF2, TXLNA, TXLNG, TXN, TXNDC17, TXNRD1, TYMS, U2AF2, U2SURP, UBA2, UBA52, UBA6, UBAP2, UBE2D3, UBE2E1, UBE2G2, UBE2L3, UBE2N, UBE2O, UBE2Q1, UBE2S, UBE4B, UBR1, UBR2, UBR5, UBR7, UBXN4, UBXN6, UHRF1, UIMC1, UNC45A, UNC93B1, UPF1, UQCC2, UQCRC1, URB1, URB2, UROD, USO1, USP10, USP14, USP16, USP22, USP24, USP28, USP3, USP34, USP47, USP48, USP5, USP54, USP7, USP9X, UTP15, UTP18, UTP3, UTRN, VAPA, VARS1, VASP, VAT1, VCP, VDAC1, VDAC2, VDAC3, VEZF1, VIM, VIRMA, VPS18, VPS35, VPS4B, VPS51, VRK1, VRK3, WAC, WAPL, WASF2, WASL, WBP2, WDCP, WDFY1, WDHD1, WDR1, WDR18, WDR26, WDR36, WDR43, WDR45B, WDR46, WDR73, WIPI2, WIZ, WNK3, WRNIP1, WTAP, XAB2, XIAP, XPC, XPNPEP1, XPO1, XPO4, XPO5, XPOT, XPR1, XRCC5, XRN2, YARS2, YES1, YJU2, YLPM1, YME1L1, YTHDC1, YTHDC2, YWHAE, YWHAQ, YWHAZ, ZBTB10, ZBTB21, ZC3H11A, ZC3H14, ZC3H4, ZC3HAV1, ZC3HAV1L, ZC3HC1, ZDHHC13, ZFAND5, ZFR, ZMYM2, ZMYM3, ZMYM4, ZMYND8, ZNF148, ZNF217, ZNF280C, ZNF281, ZNF318, ZNF384, ZNF428, ZNF503, ZNF512, ZNF609, ZNF638, ZNF644, ZNF687, ZNF709, ZNF740, ZNF746, ZNF768, ZNF770, ZNRD2, ZRANB2, ZW10, ZWINT
Column: 42004_2024_1162_MOESM5_ESM.xlsx-1_to_1_SPS-MS3_Coverage-gene

Genes (2036): AAAS, AAR2, AARS1, AARS2, AARSD1, AASS, ABCE1, ABCF1, ABCF2, ABHD12, ABL1, ABL2, ABRACL, ACAA1, ACAA2, ACADSB, ACADVL, ACAT1, ACAT2, ACBD3, ACIN1, ACLY, ACO2, ACOT2, ACOX1, ACSL3, ACTB, ACTG1, ACTL6A, ACTN1, ACTN4, ACTR10, ACTR1A, ACTR2, ACTR3, ACTR5, ACTR6, ADAR, ADD1, ADD3, ADISSP, ADK, ADPGK, ADSS2, AFDN, AFG2A, AFG2B, AFG3L2, AGL, AGO2, AHCYL1, AHNAK, AHSG, AIFM1, AIMP2, AK1, AK2, AKAP1, AKAP11, AKAP12, AKAP13, AKAP17A, AKAP8, AKAP9, AKR1A1, AKR1B1, AKT1S1, AKT2, ALDH16A1, ALDH18A1, ALDH1B1, ALDH2, ALDH5A1, ALDH6A1, ALDH7A1, ALDOA, ALKBH4, ALKBH5, AMBRA1, AMMECR1L, AMOT, AMPD2, ANAPC16, ANAPC5, ANAPC7, ANGEL2, ANKFY1, ANKHD1, ANKLE2, ANKMY2, ANKRD17, ANKRD52, ANLN, ANP32A, ANP32E, ANXA11, ANXA2, ANXA5, ANXA7, AP1AR, AP1B1, AP2A1, AP3D1, APBB1, APC, APEH, APEX1, API5, APIP, APPL1, APRT, APTX, AQR, ARAF, ARF1, ARF4, ARF6, ARFGAP1, ARFGEF2, ARHGDIA, ARHGEF1, ARHGEF12, ARHGEF2, ARID1A, ARID2, ARL2BP, ARMC10, ARMC6, ARMCX1, ARPC1A, ASCC3, ASNS, ASPM, ASPSCR1, ASS1, ATAD1, ATAD3B, ATF2, ATF7, ATG16L1, ATG4B, ATG7, ATG9A, ATIC, ATOX1, ATP13A3, ATP1A1, ATP2A2, ATP5F1A, ATP5F1C, ATP5MF, ATP5PD, ATP5PO, ATP6V0A2, ATP6V1A, ATP6V1B2, ATP6V1G1, ATR, ATRX, ATXN10, ATXN2, ATXN7L3B, AUP1, AURKA, AURKB, AVEN, BABAM1, BAG3, BAG5, BAZ1A, BAZ1B, BAZ2A, BCAS2, BCAT2, BCKDHB, BCLAF1, BCOR, BCORL1, BCR, BDH1, BICD2, BIRC6, BLM, BLMH, BLOC1S1, BLOC1S2, BLTP3B, BOD1L1, BOP1, BORCS6, BPNT1, BPTF, BRAP, BRAT1, BRD7, BSDC1, BSG, BTAF1, BTF3, BUB1, BUB3, BZW1, C10orf88, C18orf21, C19orf47, C1QBP, C3orf38, C5orf22, C5orf24, C8orf33, C9orf78, CA2, CA8, CABLES1, CACUL1, CAD, CALR, CAMK1, CAMK2D, CAND1, CANX, CAP1, CAPN2, CAPZA2, CAPZB, CARM1, CARMIL1, CARS1, CASP8, CAST, CBL, CBR1, CBX1, CBX2, CBX3, CBX8, CC2D1A, CCAR1, CCAR2, CCDC50, CCDC88C, CCDC9, CCDC97, CCNH, CCNT1, CCT2, CCT3, CCT4, CCT5, CCT6A, CCT7, CCT8, CCZ1B, CD2AP, CD2BP2, CDAN1, CDC123, CDC16, CDC27, CDC34, CDC37, CDC40, CDC42, CDC50A, CDC5L, CDK11B, CDK12, CDK13, CDK19, CDK5, CDK5RAP3, CDK8, CDKAL1, CDKN2A, CDKN2AIP, CEBPB, CEBPZ, CELF1, CELF2, CENPH, CEP131, CEP135, CEP170, CEP44, CEP55, CEP78, CEP97, CEPT1, CERS5, CFAP36, CFL1, CGGBP1, CHAF1A, CHAF1B, CHD3, CHD4, CHD8, CHEK2, CHERP, CHLSN, CHML, CHMP5, CHRAC1, CHTF18, CHUK, CIAO1, CIAO2B, CIAO3, CIAPIN1, CISD2, CIZ1, CKAP2L, CKAP4, CKAP5, CKB, CKMT1A, CLIC1, CLIC4, CLINT1, CLNS1A, CLP1, CLTC, CLUH, CMBL, CMTM7, CNBP, CNN2, CNN3, CNOT1, CNOT10, CNOT12, CNOT3, CNOT4, CNP, COASY, COG5, COIL, COMT, COP1, COPA, COPB1, COPB2, COPG1, COPG2, COPS4, COPS6, COPS7A, CORO1C, CORO7, CPNE1, CPOX, CPPED1, CPSF2, CPSF3, CPSF6, CPVL, CRBN, CRKL, CRLF3, CROT, CRTC2, CS, CSDE1, CSE1L, CSK, CSNK2A2, CSNK2B, CSRP1, CSRP2, CSTB, CSTF2, CSTF2T, CSTF3, CTBP1, CTBP2, CTCF, CTNNA1, CTNNB1, CTNND1, CTPS1, CTSB, CTSZ, CTTN, CUTA, CUX1, CWC25, CWC27, CWF19L1, CWF19L2, CYC1, CYFIP1, CYRIB, DAXX, DCAF5, DCAF7, DCK, DCP1B, DCTN1, DCTN2, DCTN3, DCTN4, DCTPP1, DCXR, DDB2, DDI2, DDTL, DDX1, DDX17, DDX20, DDX21, DDX23, DDX24, DDX39A, DDX39B, DDX3X, DDX42, DDX46, DDX5, DDX50, DDX51, DDX52, DDX54, DDX56, DENND4A, DENND4C, DENND6A, DENR, DERA, DESI1, DESI2, DGCR8, DHX30, DHX36, DHX37, DHX40, DHX9, DIAPH1, DIAPH2, DICER1, DIDO1, DIS3, DLAT, DLD, DLG1, DLG3, DLGAP5, DLST, DNAAF2, DNAAF5, DNAJA1, DNAJC10, DNAJC11, DNAJC2, DNAJC7, DNM1L, DNM2, DNMT1, DNMT3A, DNMT3B, DNTTIP1, DOCK4, DOK1, DPF2, DPYSL3, DRG1, DSG2, DSN1, DSP, DSTN, DTL, DTNA, DUS1L, DUS2, DUS3L, DUSP11, DUSP12, DUSP3, DVL2, DYNC1H1, DYNC1I2, DYNC1LI2, DYNC2I2, DYNLL1, DYNLT3, ECHS1, ECI1, ECI2, EDC3, EDC4, EEF1A1, EEF1B2, EEF1D, EEF1G, EEF2, EEFSEC, EFHD2, EFL1, EGLN1, EHD1, EHMT1, EHMT2, EIF1, EIF2B2, EIF2B3, EIF2B4, EIF2B5, EIF2D, EIF2S1, EIF2S3, EIF3A, EIF3B, EIF3CL, EIF3D, EIF3G, EIF3H, EIF3I, EIF3L, EIF3M, EIF4A1, EIF4EBP1, EIF4EBP2, EIF4ENIF1, EIF4G1, EIF4G3, EIF4H, EIF5, EIF5A, EIF5B, ELAC2, ELAVL1, ELOB, ELOC, ELP1, ELP2, EMC10, EML4, EMSY, ENGASE, ENO1, EP400, EPB41L5, EPRS1, EPS15L1, ERAL1, ERC1, ERCC6, ERCC6L, ERH, ERMP1, ERO1A, ERP29, ESD, ESS2, ESYT1, ESYT2, ETFB, ETFDH, EWSR1, EXOC2, EXOC5, EXOC6, EXOC6B, EXOC7, EXOSC1, EXOSC10, EXOSC3, EXOSC4, EXOSC6, EXOSC7, EZR, F8A1, FABP5, FADD, FAF1, FAF2, FAM120A, FANCI, FARSA, FARSB, FASN, FASTKD1, FASTKD4, FBL, FBXO30, FBXO5, FDFT1, FECH, FEN1, FH, FHL1, FHOD1, FIGNL1, FIP1L1, FKBP15, FKBP1A, FKBP3, FKBP8, FLII, FLNA, FLNB, FLNC, FN3K, FNBP1L, FNBP4, FOXC1, FOXK1, FRYL, FSCN1, FTO, FTSJ1, FTSJ3, FUBP1, FUBP3, FUS, FYCO1, G6PC3, G6PD, GAK, GALK1, GAMT, GANAB, GAPDH, GAPDHS, GAPVD1, GAR1, GART, GATAD2B, GATB, GATD1, GBF1, GCAT, GCC2, GCDH, GCLM, GCN1, GDI1, GEMIN2, GEMIN4, GEMIN7, GFPT1, GFPT2, GFUS, GGCT, GIGYF2, GIT1, GLDC, GLMN, GLO1, GLRX3, GLRX5, GLS, GLUD1, GLYR1, GMIP, GMPPA, GMPR2, GMPS, GNAI2, GNB1, GNB1L, GNB2, GNL2, GNL3, GNL3L, GNPAT, GOLGA2, GOLGA3, GOLGB1, GON7, GOPC, GOT2, GPATCH1, GPATCH8, GPHN, GPI, GPKOW, GPS1, GPSM1, GPX1, GRB2, GRPEL1, GRWD1, GSK3A, GSPT2, GSR, GSTCD, GSTM3, GSTO1, GSTP1, GTF2B, GTF2E2, GTF2F1, GTF2F2, GTF2I, GTF3C1, GTF3C2, GTF3C5, GTPBP1, GTPBP4, GUSB, GYS1, H3-3A, H3C1, H3C15, HADHA, HADHB, HAT1, HAUS3, HAUS5, HAUS7, HBS1L, HCCS, HCFC1, HDAC3, HDAC6, HDGF, HDGFL2, HEATR6, HECTD1, HELLS, HERC2, HERC4, HERC5, HEXIM1, HINT1, HIP1R, HJURP, HK1, HK2, HLA-A, HLA-C, HLTF, HMG20B, HMGB1, HMGB3, HMGCS1, HMMR, HMOX2, HNRNPA0, HNRNPA1, HNRNPA3, HNRNPAB, HNRNPD, HNRNPDL, HNRNPF, HNRNPH1, HNRNPK, HNRNPL, HNRNPLL, HNRNPM, HNRNPR, HNRNPU, HNRNPUL1, HNRNPUL2, HOOK1, HOXA10, HOXA13, HOXD11, HPCAL1, HPRT1, HS1BP3, HSD17B10, HSD17B4, HSDL2, HSP90AA1, HSP90AB1, HSP90B1, HSPA1A, HSPA4, HSPA4L, HSPA8, HSPA9, HSPD1, HSPH1, HUWE1, HYCC1, IAH1, IARS1, IARS2, IBA57, IDE, IDH2, IDH3A, IDH3G, IFIT5, IGF2BP3, IGF2R, IK, ILF2, ILF3, ILK, ILKAP, IMMT, IMPDH2, INA, INF2, ING5, INPP5K, INPPL1, INTS1, INTS14, IPO4, IPO5, IPO7, IQGAP1, IQSEC1, IRAK1, IRF2BP1, IRF2BPL, IRGQ, IRS4, ISCU, ISYNA1, ITPA, ITPR2, IVNS1ABP, JUN, JUP, KARS1, KCTD12, KCTD15, KDM1A, KDM3B, KDM5A, KDM5C, KDM6A, KHDRBS1, KHSRP, KIDINS220, KIF11, KIF15, KIF1B, KIF21A, KIF22, KIF23, KIF2A, KIF2C, KIF4A, KIF5B, KIF7, KIFBP, KIFC1, KIN, KLC1, KMT2A, KMT2D, KNOP1, KPNA2, KPNA6, KPNB1, KTN1, KYAT3, L3HYPDH, LAMC1, LANCL2, LAP3, LARP1, LARP4, LARP4B, LARP6, LARS1, LAS1L, LATS1, LDB1, LDHA, LDHB, LDLRAP1, LEMD3, LETM1, LGALS1, LIMD1, LIMS1, LLGL1, LMF2, LMNB1, LMNB2, LOC102724594, LONP1, LPCAT2, LPCAT4, LPP, LRBA, LRCH2, LRPPRC, LRRC1, LRRC40, LRRC47, LRRC59, LRRFIP1, LRWD1, LSM11, LSM14A, LSM14B, LSM4, LSM5, LSM7, LTA4H, LTN1, LUC7L, LUC7L3, LUZP1, LYRM7, LZTS2, MACF1, MACROD1, MACROH2A1, MAFB, MAGED2, MAP1B, MAP1S, MAP2K2, MAP2K3, MAP2K4, MAP2K6, MAP2K7, MAP3K5, MAP3K7, MAP4, MAP4K4, MAP7, MAP7D1, MAP9, MAPK1, MAPK14, MAPK9, MAPKAP1, MAPRE1, MARK3, MASTL, MAT2A, MATR3, MAVS, MBD3, MBIP, MBOAT2, MCM10, MCM2, MCM3, MCM3AP, MCM4, MCM5, MCM6, MCM7, MCMBP, MCTS1, MDC1, MDH1, MDH2, MDN1, ME1, ME2, MED1, MED12, MED14, MED15, MED4, MED6, MELK, MEPCE, MESD, METAP1, METAP2, METTL13, METTL16, MEX3D, MGA, MGARP, MGME1, MICALL1, MICOS13, MICU2, MID1IP1, MIEN1, MIF, MINDY3, MIS18A, MKI67, MKLN1, MKRN1, MLH1, MLX, MMAB, MMS19, MOB4, MON2, MORF4L2, MPG, MPI, MPP1, MPP2, MPRIP, MPZL1, MRI1, MRM3, MRPL10, MRPL12, MRPL27, MRPL37, MRPL54, MRPS11, MRPS17, MRPS18C, MRPS25, MRPS5, MRPS6, MRPS7, MRPS9, MRRF, MRTFA, MSANTD2, MSH2, MSH3, MSH6, MSL1, MSN, MSRB2, MTA1, MTA2, MTAP, MTCH1, MTCH2, MTFR1L, MTG1, MTHFD1, MTHFD1L, MTHFD2, MTMR1, MTMR12, MTPAP, MTREX, MVB12A, MVD, MYBBP1A, MYH10, MYH9, MYL12B, MYO1C, MYO6, NAA15, NAA25, NAA30, NAA35, NACC1, NADK, NAMPT, NANS, NAP1L1, NASP, NAT10, NAXE, NBN, NCAPD2, NCAPD3, NCAPG, NCAPH, NCBP1, NCK1, NCKAP1, NCOA2, NCOR1, NDC1, NDFIP1, NDRG3, NDUFAB1, NDUFV1, NDUFV2, NECAP1, NECAP2, NECTIN2, NEK7, NEK9, NES, NFKB1, NFKB2, NFKBIL1, NFU1, NFX1, NHERF2, NHLRC2, NHP2, NHSL3, NIBAN2, NIFK, NIPBL, NIPSNAP1, NISCH, NKAP, NKRF, NKX2-5, NLRX1, NME1, NME3, NOB1, NOC3L, NOC4L, NOL9, NOM1, NONO, NOP56, NOP58, NOP9, NOSIP, NOTCH2, NPEPPS, NPM1, NPM3, NR2C2AP, NR2F1, NR3C1, NRBF2, NRDE2, NSD1, NSD2, NSD3, NSDHL, NSF, NSMCE3, NSUN2, NSUN5, NT5C3B, NT5DC1, NTMT1, NTPCR, NUBP1, NUBP2, NUCLEOLIN, NUDC, NUDCD1, NUDCD2, NUDT4, NUDT9, NUFIP2, NUMA1, NUMB, NUP107, NUP153, NUP155, NUP160, NUP188, NUP205, NUP210, NUP214, NUP35, NUP50, NUP54, NUP58, NUP62, NUP85, NUP88, NUP93, NUP98, NUS1, NUSAP1, NVL, NXF1, OAT, OCIAD1, OFD1, OGDH, OGFR, OGT, OLA1, OPA1, ORC4, ORC5, OSBP, OSBPL11, OSBPL3, OSBPL8, OSBPL9, OSGEP, OSTC, OTUD6B, OTULINL, OXCT1, OXR1, P4HA2, PABPC4, PACSIN3, PAF1, PAFAH1B2, PAICS, PAIP1, PAK3, PAK4, PALM2AKAP2, PALS1, PAPSS1, PARD3, PARG, PARK7, PARN, PARP1, PAXX, PBK, PBRM1, PCBP1, PCBP2, PCCB, PCK2, PCLAF, PCM1, PCNA, PDCD11, PDCD2, PDCD2L, PDCD4, PDCD6IP, PDCL, PDE12, PDF, PDHA1, PDHX, PDIA4, PDIA6, PDK3, PDLIM1, PDLIM5, PDS5A, PDSS2, PDXDC1, PEBP1, PEF1, PEG10, PEPD, PES1, PEX1, PEX19, PEX3, PEX5, PFAS, PFKL, PFKM, PFKP, PFN1, PGAM1, PGD, PGK1, PGM3, PGP, PGRMC1, PHAX, PHB1, PHC2, PHF10, PHF3, PHF5A, PHF6, PHGDH, PHIP, PHKA1, PHKB, PHKG2, PHRF1, PI4KA, PIK3C2A, PIK3R2, PIK3R4, PIN1, PIP4K2B, PIP5K1A, PITHD1, PITRM1, PKM, PKN1, PKN2, PLA2G4A, PLEC, PLIN3, PLK1, PLRG1, PLS3, PML, PNO1, PNP, PNPLA6, PODXL, PODXL2, POGZ, POLA1, POLA2, POLD1, POLD2, POLDIP3, POLE, POLE3, POLR1A, POLR1D, POLR1E, POLR1G, POLR2B, POLR2F, POLR2I, POLR3A, POLR3E, POLRMT, POM121C, PON2, POP1, PPA1, PPAT, PPFIA1, PPFIBP1, PPIA, PPIG, PPIL4, PPM1G, PPME1, PPOX, PPP1CC, PPP1R12C, PPP1R3D, PPP2R1A, PPP2R5C, PPP4R1, PPP4R2, PPP5C, PPP6C, PPP6R1, PPP6R3, PQBP1, PRC1, PRDX1, PRDX2, PRDX3, PRDX4, PRDX5, PRDX6, PREB, PREP, PRKAA2, PRKAR2A, PRKCD, PRKCG, PRKD2, PRKDC, PRKG1, PRKRA, PRMT1, PRMT5, PRP4K, PRPF19, PRPF3, PRPF38B, PRPF4, PRPF40A, PRPF6, PRPS1, PRPSAP1, PRPSAP2, PRR12, PRRC2A, PRRC2B, PRRC2C, PRXL2A, PSAT1, PSIP1, PSMA1, PSMA2, PSMA4, PSMA5, PSMA6, PSMA7, PSMB5, PSMC1, PSMC2, PSMC3, PSMC5, PSMD1, PSMD10, PSMD13, PSMD14, PSMD2, PSMD4, PSMD7, PSMD9, PSME2, PSME3, PSMF1, PSMG1, PTBP1, PTBP3, PTCD3, PTGES3, PTGR1, PTK7, PTPN13, PTRHD1, PUM1, PURA, PWP2, PYCR1, PYCR2, PYGB, PYGL, PYURF, QRICH1, QRSL1, QSER1, QTRT2, R3HCC1, R3HDM2, RAB11FIP1, RAB11FIP5, RAB14, RAB18, RAB2B, RAB34, RAB3GAP1, RABGEF1, RABGGTA, RABL3, RAC1, RACGAP1, RACK1, RAD18, RAD21, RAD50, RAD51AP1, RAD54L2, RADX, RAF1, RAI1, RAI14, RAN, RANBP1, RANBP10, RANBP2, RANBP3, RANBP9, RANGAP1, RAP1GDS1, RAPGEF1, RAPH1, RARS1, RASA2, RAVER2, RBBP7, RBM14, RBM15B, RBM17, RBM22, RBM25, RBM27, RBM33, RBM39, RBM5, RBM6, RBM8A, RBPJ, RCC1, RCC2, RDH14, RECQL4, RECQL5, REEP5, RELCH, REXO4, RFC1, RFC2, RFC3, RFC4, RFXAP, RHOC, RHOG, RHOT1, RHOT2, RIF1, RIMOC1, RING1, RIOK2, RIOX1, RIPK2, RMDN3, RMI1, RMND5A, RNASEH2B, RNF114, RNF126, RNF181, RNF2, RNF20, RNF214, RNF7, RNH1, RNPEP, RO60, RPAIN, RPAP1, RPL10, RPL10A, RPL11, RPL12, RPL13A, RPL14, RPL17, RPL18, RPL18A, RPL22, RPL23, RPL24, RPL27A, RPL28, RPL3, RPL30, RPL32, RPL34, RPL36, RPL37, RPL38, RPL4, RPL5, RPL7, RPL7A, RPL8, RPL9, RPLP0, RPLP1, RPN1, RPRD1A, RPRD1B, RPRD2, RPS11, RPS12, RPS14, RPS15A, RPS17, RPS2, RPS20, RPS21, RPS23, RPS26, RPS27A, RPS28, RPS3, RPS3A, RPS4X, RPS5, RPS6, RPS6KA3, RPS6KB2, RPS8, RPSA, RPUSD2, RPUSD3, RRAGC, RRBP1, RRM1, RRN3, RRP12, RRP1B, RRS1, RSBN1L, RSF1, RSL1D1, RSRC2, RTCB, RTF1, RTN3, RTRAF, RUFY1, RUVBL1, RXRB, SACS, SAE1, SAFB, SAFB2, SAMHD1, SAMM50, SAP30BP, SAPCD2, SARAF, SARM1, SARS2, SART1, SART3, SASS6, SBF1, SCAF1, SCML2, SCP2, SCRIB, SCRN3, SCYL1, SDHA, SDHAF3, SEC13, SEC23IP, SEC24B, SEC24D, SEC61A1, SEC63, SECISBP2, SELENOO, SENP3, SENP6, SERBP1, SETD1A, SETD2, SETDB1, SETX, SF1, SF3A3, SF3B1, SF3B3, SFPQ, SFXN1, SFXN4, SGTA, SH3BP1, SH3GL1, SH3RF3, SHB, SHMT2, SHOC2, SHTN1, SIN3A, SIRT1, SIVA1, SKA1, SKIC3, SLAIN1, SLBP, SLC12A9, SLC19A1, SLC1A5, SLC25A13, SLC25A4, SLC25A5, SLC30A1, SLC30A7, SLC4A1AP, SLC7A6OS, SLFN11, SLIRP, SLK, SLMAP, SMAP2, SMARCA4, SMARCA5, SMARCAD1, SMARCB1, SMARCC1, SMARCC2, SMARCD1, SMARCE1, SMC1A, SMC2, SMC3, SMC4, SMC5, SMCHD1, SMN1, SMNDC1, SMPD4, SNAP23, SNAP47, SND1, SNRNP200, SNRNP40, SNRNP70, SNRPC, SNRPD2, SNRPD3, SNRPF, SNTB2, SNU13, SNX11, SNX2, SNX27, SNX3, SNX6, SNX9, SOAT1, SON, SORD, SOWAHC, SP1, SPAG5, SPAG9, SPART, SPAST, SPATS2L, SPCS2, SPEN, SPTAN1, SPTBN1, SPTBN2, SPTY2D1, SQSTM1, SRBD1, SRCAP, SREK1, SRGAP2, SRP54, SRP68, SRP72, SRP9, SRPK1, SRPRA, SRRM2, SRSF1, SRSF4, SRSF6, SRSF9, SSB, SSRP1, STAG2, STARD7, STAT2, STIM1, STIM2, STIP1, STK10, STK24, STK26, STK38, STK39, STOML2, STRAP, STRBP, STRIP1, STRN, STRN4, STUB1, STX12, STX4, STX5, STX8, STXBP3, SUCLA2, SUCLG2, SUGP2, SUGT1, SUN1, SUPT16H, SUPT20H, SUPT6H, SURF4, SURF6, SUZ12, SVBP, SYNE1, SYNE2, SYNRG, TACC3, TACO1, TADA3, TAF15, TAF4, TAF6, TAF7L, TAGLN2, TANC1, TARDBP, TARS1, TARS2, TASOR, TASOR2, TBC1D10B, TBC1D13, TBC1D15, TBC1D22A, TBC1D24, TBC1D4, TBC1D9B, TBCC, TBCD, TBCE, TBL1X, TBL2, TCF25, TCOF1, TCP1, TDRKH, TELO2, TEPSIN, TES, TFDP1, THADA, THOC1, THOC2, THOC3, THOC6, THOC7, THOP1, THUMPD3, TIGAR, TIMCC, TIPRL, TJP1, TJP2, TK1, TKT, TLE5, TLN1, TMEM209, TMEM214, TMEM259, TMOD3, TMPO, TNC, TNPO1, TNPO3, TNRC6A, TNRC6B, TOE1, TOMM34, TOMM40, TOMM70, TONSL, TOP1, TOP2A, TOP2B, TOPBP1, TOR1AIP2, TP53, TP53BP1, TPI1, TPM4, TPP2, TPR, TPX2, TRA2B, TRABD, TRAF2, TRAFD1, TRAP1, TRAPPC12, TRAPPC13, TRAPPC4, TRAPPC8, TRIM11, TRIM25, TRIM28, TRIM33, TRIM37, TRIP11, TRIP12, TRIP13, TRMT1, TRMT10A, TRMT10C, TRMT112, TRMT1L, TRMT2A, TRUB1, TSC1, TSLIG3B, TSNAX, TSPO, TSPYL1, TSR1, TSR2, TTC4, TTF2, TTL, TTLL12, TUBA1A, TUBA1B, TUBA1C, TUBB2A, TUBB3, TUBB4A, TUBB6, TUBG1, TUT4, TWF2, TXLNA, TXLNG, TXN, TXN2, TXNDC17, TYMS, U2AF2, U2SURP, UBA2, UBA3, UBA52, UBA6, UBAP2, UBE2D3, UBE2E1, UBE2G2, UBE2L3, UBE2N, UBE2O, UBE2Q1, UBE2S, UBE2V1, UBE3A, UBE4A, UBE4B, UBR1, UBR2, UBR4, UBR5, UBR7, UBXN6, UCKL1, UGDH, UHRF1, UIMC1, ULK1, UNC45A, UNC93B1, UPF1, UQCC2, UQCRC1, URB2, URI1, UROD, USO1, USP10, USP14, USP16, USP22, USP24, USP48, USP5, USP7, USP9X, UTP15, UTP18, UTRN, VAPA, VARS1, VASP, VAT1, VCP, VDAC1, VDAC2, VDAC3, VEZF1, VEZT, VIM, VPS11, VPS18, VPS35, VPS4B, VPS8, VRK1, VRK3, VWA8, WAC, WAPL, WASF2, WASL, WBP2, WDCP, WDFY1, WDHD1, WDR1, WDR18, WDR26, WDR33, WDR36, WDR43, WDR45B, WDR46, WDR47, WDR73, WDR89, WIPI2, WIZ, WNK1, WRNIP1, WTAP, XAB2, XIAP, XPNPEP1, XPO1, XPO4, XPO5, XPO7, XPOT, XRCC1, XRCC3, XRCC5, XRN1, XRN2, YES1, YJU2, YLPM1, YME1L1, YTHDC2, YWHAE, YWHAQ, YWHAZ, ZBTB10, ZBTB21, ZC2HC1A, ZC3H11A, ZC3H14, ZC3H4, ZC3HAV1, ZC3HAV1L, ZC3HC1, ZDBF2, ZDHHC13, ZEB1, ZFAND5, ZFR, ZFYVE16, ZMYM2, ZMYM3, ZMYM4, ZMYND8, ZNF148, ZNF217, ZNF277, ZNF280C, ZNF281, ZNF318, ZNF326, ZNF331, ZNF346, ZNF428, ZNF451, ZNF503, ZNF512, ZNF609, ZNF629, ZNF638, ZNF644, ZNF687, ZNF711, ZNF740, ZNF746, ZNF768, ZNF770, ZNHIT1, ZRANB2, ZSWIM8, ZW10, ZWINT
Column: 42004_2024_1162_MOESM5_ESM.xlsx-1-5-10-15_SPS-MS3_Coverage-gene

Paper: PMC11006884 (part 2 of 3)
